Paper: PMC9876840
Gene lists read by software from the paper's tables and supplementary files (Rummagene). Names were converted to human gene symbols, whatever the organism studied; row order is not kept.

Column: mmc7.xlsx-string_interactions-node1
Caption: Multimedia component 7
Genes (271): INCENP, TUBA1C, NSUN2, NOP2, CDCA8, BRCA1, HJURP, DTYMK, STIL, POLE2, MYBL2, NCAPG2, HELLS, PPIL1, RAD51AP1, CENPI, MELK, PRR11, HSPE1, HSPD1, CCT5, RACGAP1, MCM2, CCNE2, WDHD1, CDCA5, HPRT1, PSRC1, FANCG, CDCA3, CEP55, CDC7, GINS2, CBX3, TYMS, UBE2T, SKP2, ESPL1, CCNA2, HROB, CENPL, IGF2BP1, DSN1, SKA3, DTL, CENPN, CHEK1, DBF4B, SLC5A6, SUV39H2, ILF2, CDC20, PARPBP, CDC25A, ZNF280B, XRCC2, ARHGAP11A, ORC6, MTBP, CIP2A, GPI, KIF20B, TICRR, ATAD2, RCCD1, ANLN, FANCI, NUDT1, E2F3, SLC25A13, FAAP24, PIMREG, CHTF18, MRGBP, FIGNL1, BRIP1, MND1, KIF18A, UBE2C, BLM, MCM10, PIF1, PKMYT1, CENPE, PCLAF, PSAT1, ZWINT, CKS1B, KNSTRN, E2F8, EME1, IGF2BP3, RDM1, MRPL3, NUF2, POLQ, FOXM1, LMNB1, TIMM8A, RPL39L, PGAM5, KNTC1, E2F7, DSCC1, CLSPN, SRPK1, MIS18A, FANCD2, DBF4, GINS1, KIF15, CHEK2, KPNA2, TRAIP, DNMT3B, HMMR, MTHFD2, SHCBP1, WDR12, EZH2, SACK1D, NUP155, PTTG1, CAD, AUNIP, CDCA2, PRTFDC1, SGO2, RECQL4, RAD54B, CENPA, DONSON, GINS4, AURKB, BARD1, HASPIN, RFC4, SPAG5, CDCA4, CKAP2, CKAP2L, BORA, GTSE1, TPI1, NCAPH, CENPO, TEDC2, CHAF1B, CENPU, KIF2C, FANCA, DEPDC1, SPC24, FIRRM, ECT2, SKA1, LMNB2, CTSV, MCM6, DKC1, SLC2A1, TOP2A, E2F2, TUBG1, POLR1G, ZWILCH, PCNA, NUSAP1, NEK2, NEIL3, NUP210, PAICS, KNL1, PRC1, CENPF, BIRC5, FEN1, CDC25C, TONSL, RHNO1, PBK, ESCO2, HYLS1, TPX2, WASF1, E2F1, WDR62, SASS6, EXO1, CDC6, XPO5, DARS2, PUS1, ZYG11A, CCNB2, NABP2, CCNF, ORC1, KIF23, CENPK, HMGA1, CCDC34, SGO1, NDC80, GMNN, RRM2, MRTO4, UHRF1, ASPM, FANCB, PLK1, CENPW, CHAF1A, KIF18B, KIF11, FAM111B, TIMELESS, DEPDC1B, CDKN3, TTK, BUB1B, DLGAP5, H2AX, IQGAP3, MAD2L1, SAPCD2, RNASEH2A, DNA2, CENPM, MCM4, CSTF2, MCM7, AURKA, MCM8, MKI67, TK1, TACC3, OIP5, KIF14, MIX23, ARHGEF39, RAD54L, KIFC1, KIF20A, NCAPG, PUS7, CENPH, ERCC6L, BRIX1, RMI2, CCNB1, RCC2, DDX11, MTFR2, TCF19, SPC25, CDC45, ASF1B, PFN2, PLK4, UBE2S, PPAT, BUB1, SPDL1, POC1A, TROAP, RAD51, DUS4L, CDK1, CDT1, KIF4A

Column: mmc7.xlsx-string_interactions-node2
Caption: Multimedia component 7
Genes (259): ESPL1, PUS7, NABP2, DNA2, CLSPN, PRTFDC1, SPC24, CHEK1, INCENP, CKS1B, CEP85, CAD, PLK4, DBF4B, RMI2, SUV39H2, IQGAP3, MKI67, KNL1, TESMIN, MAD2L1, CEP55, PIF1, FOXM1, BRIP1, HASPIN, FANCG, ESCO2, SGO1, SKA3, NUP210, EZH2, H2AX, TICRR, BRI3BP, MRTO4, ZWINT, UBE2C, KIF20A, SPAG5, RAD54B, KIF18B, MTHFD2, HMMR, CCNF, DEPDC1, SGO2, PCNA, MELK, DSCC1, TRIP13, UBE2T, PTTG1, KNSTRN, AURKA, CDK1, RPL39L, TROAP, WDR62, FEN1, FANCA, IGF2BP3, WDR76, HELLS, TIMELESS, PLK1, PSRC1, TRIM59, CSTF2, CCNB2, DDX11, CENPM, HSPD1, DLGAP5, RFC4, DTYMK, RACGAP1, MCM8, CDCA5, FASTKD4, PSAT1, PAICS, PUS1, DNMT3B, KIF18A, TTK, CENPF, NUF2, E2F3, CENPU, BORA, SKA1, FANCD2, GTSE1, E2F2, DONSON, TEDC2, DARS2, KPNA2, SKP2, MYBL2, NCAPG2, PFN2, ARHGEF39, RNASEH2A, DSN1, CKAP2, UBE2S, ASPM, UHRF1, CCNE2, SRPK1, FIRRM, FIGNL1, AURKB, CENPI, CCNB1, ILF2, TCF19, LMNB1, CDCA8, ZWILCH, POLQ, MCM7, KIF4A, PARPBP, HJURP, EME1, KIFC1, CIP2A, TOP2A, TIMCC, TRAIP, ECT2, DTL, BLM, NCAPH, BRIX1, RAD51, OIP5, STIL, CDCA3, KNTC1, BIRC5, PIMREG, MCM2, SPDL1, IGF2BP1, SPC25, GINS4, CHAF1B, CENPN, ERCC6L, TONSL, ORC1, FANCI, TK1, DKC1, MCM10, CDCA2, ORC6, NEIL3, TYMS, KNOP1, NOP2, PCLAF, SHCBP1, MCM4, BARD1, BUB1B, NDC80, MTFR2, ARHGAP11A, ASF1B, LMNB2, RAD54L, ATAD2, CENPO, KIF23, SYNJ2, NSUN2, NUSAP1, KIF11, CDC45, CDT1, CDKN3, XPO5, CDC7, GMNN, POLE2, NEK2, GINS2, FANCB, NCAPG, CCNA2, CENPH, GPI, CHAF1A, TACC3, CBX3, MTBP, CKAP2L, MRPL3, RRM2, POC1A, MND1, CCT5, TPI1, CDC25C, RAD51AP1, CENPK, PBK, E2F7, CENPW, FAAP24, TIMM8A, CDCA4, KIF14, AIMP2, CHTF18, GINS1, SASS6, RCC2, TUBA1C, DEPDC1B, WDR12, DUS4L, HPRT1, CDC6, ANLN, XRCC2, CCDC34, KIF15, PKMYT1, CDC25A, E2F1, DBF4, BUB1, TPX2, EXO1, WDHD1, NUP155, CENPA, CENPE, PRC1, PRR11, KIF20B, KIF2C, TUBG1, CHEK2, CDC20, PPAT, CENPL, HSPE1, BRCA1, MIS18A, PPIF, KIF22, MCM6

Column: mmc8.xlsx-Sheet1-gene
Caption: Multimedia component 8
Genes (20): CCNB1, CDK1, PLK1, BUB1, NDC80, KIF2C, CDCA8, ESPL1, TOP2A, CDC20, MAD2L1, CCNA2, CENPE, BUB1B, CENPF, KIF20A, KIF11, CCNB2, BIRC5, AURKB
